Paper: PMC9672461
Gene lists read by software from the paper's tables and supplementary files (Rummagene). Names were converted to human gene symbols, whatever the organism studied; row order is not kept.

Column: fgene-13-979924.nxml--Gene_ID
Caption: KEGG pathway. The top 10 enriched GO items are listed in Figure 5B and **Table 2**  GO analysis of ceRNA networkITGB8SLC16A9NPAS2SSX2IPCNKSR3FMNL3HPS5
Genes (7): CNKSR3, FMNL3, HPS5, ITGB8, NPAS2, SLC16A9, SSX2IP
